Paper: PMC9886283 (part 58 of 238)
Gene lists read by software from the paper's tables and supplementary files (Rummagene). Names were converted to human gene symbols, whatever the organism studied; row order is not kept.

Column: Table1.XLSX-target_module_up_symbol-Unnamed_233
Caption: Click here for additional data file
Genes (2359): A2M A4GALT AACS AAK1 AAMDC AAMP AARS1 AATF ABCA1 ABCA5 ABCC5 ABCE1 ABHD10 ABHD14A ABHD4 ABHD6 ACAA1 ACACB ACAD10 ACAN ACAT2 ACBD3 ACE2 ACKR3 ACKR4 ACLY ACOX3 ACTMAP ACTN1 ACTN3 ACVR1 ACVR2A ACVRL1 ADA ADA2 ADAM10 ADAM11 ADAM23 ADAMDEC1 ADAMTSL2 ADAP2 ADAT1 ADCY3 ADCY9 ADGRB2 ADGRE5 ADGRF5 ADH1B ADIPOR1 ADISSP ADM ADM2 ADO ADORA2B ADPGK ADRA2C ADTRP AFF1 AFG3L2 AFTPH AGBL2 AGBL5 AGL AGPAT1 AGR2 AIDA AIF1 AIMP1 AJAP1 AK1 AK5 AKAP5 AKAP7 AKAP8 AKR1C2 AKR7A2 AKT1 ALAD ALG8 ALKBH1 AMD1 AMDHD2 AMPD1 AMT ANAPC1 ANAPC13 ANAPC5 ANGEL2 ANGPT1 ANGPT2 ANGPTL2 ANKLE2 ANKRA2 ANKRD10 ANKRD17 ANKRD2 ANKRD26 ANKRD36 ANKZF1 ANO10 ANO2 ANP32A ANP32B AOC3 AP1G1 AP1M2 AP1S2 AP5S1 APBA2 APBB1IP APBB2 APBB3 APC2 APOBR APOE APOL2 APOL3 APPBP2 APRT AQP7 ARB2A ARC AREL1 ARF1 ARFIP1 ARFIP2 ARHGAP35 ARHGEF15 ARHGEF17 ARHGEF2 ARHGEF26 ARHGEF7 ARID1A ARID5B ARIH1 ARL1 ARL4C ARL6IP1 ARL8B ARMCX2 ARMCX4 ARNT ARPC1A ARPC3 ARPP19 ARSA ARSB ARVCF ASB1 ASB6 ASGR1 ASIC3 ASMTL ASNS ASXL1 ATAD2 ATG13 ATG3 ATOSB ATOX1 ATP1B1 ATP1B2 ATP1B3 ATP2B2 ATP2C2 ATP5F1C ATP5MC1 ATP5MC2 ATP5MC3 ATP5MG ATP6V1C1 ATP6V1D ATP9A ATPAF2 ATXN2L AVL9 AVPR1A AXIN1 B3GALT2 B3GALT4 B3GNT4 B4GALNT1 B4GALT1 B4GALT5 B4GALT7 B4GAT1 BACE1 BACE2 BACH1 BACH2 BAG1 BAG2 BAG4 BANF1 BAP1 BARD1 BCL10 BCL2L11 BCL2L13 BCL2L14 BCL7B BCLAF1 BEAN1 BET1L BFSP1 BHLHE40 BIN1 BIN2 BIN3 BIRC2 BIRC3 BIRC5 BLM BLMH BLNK BLTP2 BLVRA BMPR2 BNC1 BNIP3 BORA BORCS6 BRAP BRCA1 BRD1 BRD8 BRIX1 BRMS1 BRPF1 BSDC1 BST2 BTBD8 BUB1 BUB1B BUB3 BUD23 BUD31 BZW1 C10orf88 C10orf95 C1RL C1orf159 C2CD3 C2CD5 C2orf42 C4BPB CA5B CAB39L CABP1 CACNA1C CACNA1I CACNB4 CAD CALB1 CALCOCO1 CALCOCO2 CALCRL CALM3 CALML3 CALU CALY CAMK4 CAMKV CAMSAP2 CAND1 CANX CAPN11 CAPNS1 CAPZB CARD9 CARMIL1 CARS2 CASD1 CASP10 CASP2 CASP5 CASP9 CASS4 CAVIN2 CBFA2T2 CBFB CBLB CBLC CBR1 CBS CBX3 CBX5 CBX7 CBY1 CCDC134 CCDC15 CCDC28A CCDC28B CCDC51 CCDC88A CCDC92 CCL11 CCL19 CCL2 CCL4 CCN5 CCNA1 CCNA2 CCND1 CCNF CCNG2 CCNI CCNJ CCNJL CCP110 CCR1 CCT4 CD151 CD163 CD164 CD22 CD248 CD2AP CD300A CD302 CD4 CD55 CD68 CD7 CD9 CD93 CDC123 CDC25A CDC40 CDCA3 CDCA4 CDCA8 CDH15 CDH2 CDH9 CDK1 CDK14 CDK19 CDK3 CDK4 CDK5 CDK5R1 CDK5R2 CDK6 CDKN1A CDKN3 CDS1 CDT1 CEACAM6 CEBPZ CELF1 CELSR1 CEMIP2 CEND1 CENPA CENPC CENPF CENPN CEP152 CEP170 CEP170B CEP290 CEP70 CEP72 CEP76 CERK CERS6 CES1 CFAP44 CFAP46 CFAP69 CFAP74 CHAF1B CHD1 CHD8 CHEK2 CHI3L1 CHKB CHL1 CHMP6 CHN1 CHORDC1 CHRNA10 CHSY1 CIAO3 CIB1 CIDEC CIRBP CIRSR CISD1 CIT CITED2 CKAP5 CLCN7 CLDN8 CLDND1 CLEC5A CLGN CLIC1 CLIC2 CLINT1 CLIP1 CLN5 CLP1 CLPX CMA1 CMC2 CNN3 CNNM4 CNOT4 CNOT7 CNPY3 CNTRL COA3 COA4 COA7 COL1A1 COL21A1 COL5A3 COL6A1 COL8A2 COMMD4 COMMD9 COPS7A COPS8 COQ2 COQ8A CORT COX5A CPA4 CPEB3 CPED1 CPLANE1 CPNE3 CPNE7 CPSF6 CPT2 CPVL CRBN CRCT1 CREG1 CRELD1 CRIP1 CRMP1 CROCC CRTAP CRYBG2 CSDE1 CSE1L CSGALNACT1 CSNK2A1 CSNK2A2 CSPP1 CSRNP2 CSRP2 CSTF2 CSTPP1 CTNNAL1 CTPS1 CTR9 CTSB CTSC CTSL CTSO CTSS CUEDC1 CUL7 CXCL12 CYB561D2 CYB5B CYB5R1 CYFIP1 CYP27B1 CYP2C9 CYP2D6 CYP2J2 CYP4F11 CYP4F3 CYRIA CYTH1 CYTH3 DALRD3 DARS1 DAXX DBF4 DBNDD1 DBT DCAF15 DCAF16 DCAF4 DCK DCPS DCTN2 DCTN5 DCUN1D4 DCXR DDAH2 DDIT3 DDIT4 DDT DDX11 DDX42 DDX54 DENND1A DENND2B DENND6B DENR DFFA DFFB DGCR8 DGKA DGLUCY DHCR7 DHDDS DHFR DHRS11 DHRS12 DHRS3 DHX34 DHX58 DIAPH1 DICER1 DIP2C DIPK2B DIRAS2 DLD DLG5 DLGAP1 DLGAP5 DLK2 DLX5 DMAC2L DMTF1 DMXL2 DNAAF11 DNAAF2 DNAH6 DNAI4 DNAJA1 DNAJA2 DNAJB4 DNAJB5 DNAJB9 DNAJC1 DNAJC11 DNAJC12 DNAJC2 DNAJC28 DNAJC6 DNASE1L1 DNM1 DNMT1 DNMT3A DOC2A DOCK3 DOCK4 DPEP2 DPH2 DPP4 DPP6 DPYSL4 DRAM1 DRICH1 DSCAM DSG2 DSP DSTYK DUS2 DUSP14 DUSP7 DUSP8 DVL2 DYM DYNC1H1 DYNC1I1 DYNLT3 DYRK3 DYRK4 DZIP3 E2F1 E2F2 E2F8 EAF2 EAPP EBNA1BP2 EBP ECHDC2 ECHS1 ECI1 ECSIT EDEM1 EDEM2 EDIL3 EEF1AKMT3 EEF2 EEIG1 EFCAB14 EFNB3 EFS EGF EHBP1L1 EIF2AK3 EIF2B1 EIF2S2 EIF4A3 EIF4G1 EIF5 ELAVL3 ELAVL4 ELK3 ELOA ELOB ELOVL6 ELP4 EMC2 EMC3 EMILIN1 EML1 EML3 EML4 EMP1 EMP3 EN1 ENSA ENTPD7 ENTR1 ENTREP2 EP400 EPHA4 EPHB1 EPHB2 EPHX1 EPN2 EPRS1 EPS15L1 EPS8L1 ERBB4 ERG28 ERMAP ERN1 ERO1A ESRRA ETFDH ETNK1 ETV3 ETV6 EVI5 EVL EVPL EXD2 EXO1 EXOC2 EXOC7 EXOSC2 EXOSC8 EXOSC9 EZH1 EZH2 FADS1 FAIM FAM107A FAM110B FAM114A1 FAM114A2 FAM117A FAM162A FAM163A FAM168B FAM20B FAM216A FAM50A FAM53B FAM8A1 FANCC FARP1 FAS FASTKD5 FAT1 FBXL12 FBXL18 FBXL7 FBXO2 FBXO21 FBXO28 FBXO40 FBXO5 FBXW11 FCGR2B FCGRT FDPS FDXR FEM1C FERMT1 FERMT2 FGF7 FGFR1 FHL1 FHL2 FHL5 FHOD3 FICD FIG4 FKBP10 FKBP14 FKBP2 FKBP3 FKBP5 FKBP8 FKRP FLNB FLRT2 FLT4 FMNL1 FMO2 FMO4 FNDC3B FNDC4 FNTA FOS FOXI1 FOXJ3 FOXN1 FRAT1 FRMD4A FRMPD1 FRS2 FRS3 FTSJ1 FXR1 FXYD6 FXYD7 FZD5 FZD7 G3BP2 GAB1 GABARAPL1 GABBR2 GABPB1 GABRA3 GAD2 GADD45A GAGE1 GALK1 GALNT11 GATB GATD3 GCLM GDAP1 GDAP1L1 GDI1 GDI2 GDPD3 GDPD5 GEMIN4 GFER GFOD1 GFPT1 GGCX GHR GID4 GID8 GIMAP4 GINS3 GIPC1 GJA5 GJC1 GLCE GLI2 GLRX2 GLRX3 GLRX5 GLT8D1 GLT8D2 GM2A GMDS GNA11 GNA15 GNB5 GNG11 GNG12 GNG13 GNG3 GNG5 GNPDA1 GOLGA3 GOLGA4 GOLGB1 GOLM1 GOLT1B GP5 GPAA1 GPALPP1 GPATCH2L GPATCH8 GPC1 GPC4 GPD1L GPER1 GPKOW GPN1 GPN3 GPR107 GPR132 GPR135 GPR137 GPR153 GPR157 GPR162 GPR176 GPR183 GPR37L1 GPRC5A GPS1 GPX1 GPX2 GRAMD1B GRB14 GRIA3 GRIA4 GRIK1 GRIK4 GRIN1 GRK3 GRK4 GRN GRPEL1 GRSF1 GSPT1 GSS GSTA3 GSTM5 GSTP1 GTF2B GTF2H5 GTPBP2 GTPBP4 GTPBP8 GYG1 GYS1 H1-2 H2AC18 H2AC6 H2BC11 H2BC21 H3-3B HADH HAPLN2 HARS1 HARS2 HAUS4 HBP1 HBQ1 HDAC11 HDAC2 HDAC5 HDAC9 HDGFL3 HDLBP HEATR1 HEBP1 HECA HEMK2 HEPH HERC3 HERC4 HERC6 HES1 HIF3A HIGD1B HIPK3 HJURP HK1 HK2 HLA-F HLTF HMG20A HMGA2 HMGCR HMGN1 HMGXB3 HMOX1 HNRNPD HNRNPDL HNRNPF HNRNPH1 HNRNPM HNRNPR HOMER3 HOXA2 HOXB7 HOXC11 HOXC13 HOXC8 HOXD11 HPCAL4 HPF1 HPGDS HPRT1 HPS1 HPSE2 HRAS HS2ST1 HS3ST1 HS6ST1 HSD11B1 HSD11B2 HSD17B10 HSD17B3 HSD17B7 HSPA12A HSPA13 HSPA14 HSPA1A HSPA4L HSPA5 HSPA6 HSPB1 HSPB7 HSPD1 HTATIP2 HTR1E HTR2B HTRA1 HTT HYI HYOU1 IARS1 ICA1 ICAM1 ICAM3 ICAM4 ICAM5 ICE2 ICMT ICOSLG ID2 IDI1 IDS IFFO1 IFIT1 IFITM2 IFNGR1 IFRD1 IFT20 IFT38 IFT70A IFT88 IGF2R IGFBP5 IGFBP7 IKBKB IKBKE IKZF1 IKZF5 IL10 IL10RA IL13RA1 IL1A IL1RN IL22RA1 IL23A IL36R IL4R IMMT IMP3 IMPDH2 ING1 INPP1 INPP5A INPP5B INPPL1 INSIG1 INTS15 IPO5 IPO7 IQGAP2 IQSEC2 IQSEC3 IRAK3 IRAK4 IRF6 IRF7 IRF9 IRS1 IRX5 ISG15 ISG20L2 ISOC1 ISYNA1 ITGA4 ITGAV ITGB1BP1 ITPKA ITPKC ITPR2 IVD JADE2 JMJD4 JUN JUNB KALRN KAT2B KATNBL1 KBTBD2 KCNA1 KCNAB3 KCNC1 KCNC4 KCND1 KCND3 KCNH6 KCNIP1 KCNIP2 KCNJ9 KCNK1 KCNMA1 KCNMB1 KCNMB4 KCTD15 KCTD17 KCTD20 KCTD5 KDELR3 KDM2A KDM3B KDM4B KDM5B KDM5C KDM6B KDM8 KDR KDSR KERA KHDC4 KHNYN KHSRP KIAA0319L KIAA0513 KIAA0753 KIF15 KIF18A KIF18B KIF1B KIF20A KIF2C KIF3A KIF3C KIF5C KIFC1 KIT KLC1 KLF13 KLF6 KLF9 KLHL20 KLHL21 KLHL22 KLHL24 KLHL29 KLHL9 KLK13 KLRB1 KMT2A KNL1 KNOP1 KRT10 KRT5 KRT75 KYNU LAIR1 LAMA4 LAMB1 LAMB2 LAMB3 LAMTOR5 LANCL1 LAPTM4A LARGE1 LARP4 LBR LCMT2 LDLR LEP LFNG LGALS8 LGALS9 LGMN LIAS LIG1 LILRA3 LIMD2 LIMS1 LIMS2 LIN7B LIPE LIPG LITAF LLGL1 LMBR1L LMF1 LMO3 LMOD1 LPCAT3 LPL LPXN LRCH4 LRIG2 LRP10 LRRC1 LRRC32 LRRC59 LRRC61 LRRC8E LRRK1 LSM14A LSM3 LSM4 LSM6 LSR LTB LTF LY6H LYN LYRM1 LZTR1 MACO1 MACROD1 MADCAM1 MADD MAFB MAFF MAFG MAGEL2 MAGI2 MAGOH MAK MAK16 MAL MAMLD1 MAN1A2 MAN1B1 MAN2C1 MANEA MAP1LC3B MAP2 MAP2K1 MAP2K4 MAP2K5 MAP3K10 MAP3K11 MAP3K4 MAP3K7CL MAP4 MAP4K4 MAPK6 MAPK7 MAPK8IP2 MAPK9 MAPKAPK2 MAPKAPK3 MARCKS MARCKSL1 MARK1 MARK2 MARK3 MAST2 MAST3 MAVS MBNL1 MBOAT7 MCM2 MCM4 MCM7 MCOLN1 MCRS1 MCUR1 ME2 MEAF6 MED1 MED12 MED22 MED28 MED7 MED9 MEF2C MELK MEPCE METTL5 METTL8 MFAP5 MFN2 MGA MGAT4B MICALL1 MIIP MINDY1 MINDY2 MIS18A MKRN1 MLH1 MLH3 MLXIPL MMP1 MMP28 MMUT MN1 MOAP1 MOB3B MOCS1 MOK MORF4L1 MOSPD2 MPDZ MPI MPP2 MPZL1 MREG MRM1 MRM2 MRNIP MRPL12 MRPL17 MRPL20 MRPL23 MRPL24 MRPL3 MRPL33 MRPL42 MRPL48 MRPS16 MRPS2 MRPS33 MRPS34 MSH6 MSL1 MSL2 MSRA MTAP MTF2 MTG1 MTHFS MTIF2 MTMR12 MTNAP1 MTPAP MTRF1 MUTYH MVP MXD1 MXRA7 MYBL2 MYCBP MYCBP2 MYO1D MYO1F MYO9A MYOF MYRF MYT1L N4BP2L1 N4BP3 NAA15 NAA50 NAB2 NADSYN1 NAGA NARS1 NAT1 NBL1 NBN NCAPD2 NCAPD3 NCBP2 NCF2 NCF4 NDC1 NDC80 NDEL1 NDFIP1 NDST3 NDUFAB1 NDUFAF4 NDUFB1 NDUFB11 NDUFB2 NDUFB3 NDUFB6 NDUFC1 NDUFS4 NDUFS8 NECAB2 NEK1 NEK2 NEK7 NEMF NEO1 NET1 NETO2 NEU3 NEUROD2 NF2 NFATC3 NFATC4 NFE2 NFE2L1 NFE2L3 NFIB NFIX NFKB2 NFKBIA NFKBIE NFKBIL1 NFYC NHERF2 NHLH1 NHLH2 NHP2 NIF3L1 NIPA2 NIPAL2 NIPSNAP1 NIT1 NLGN3 NLRP1 NME4 NMRK1 NNAT NOD2 NOL11 NOL9 NONO NOP14 NOP16 NOTCH1 NOTCH4 NOVA2 NPC1 NPEPPS NPHP4 NPLOC4 NPM1 NPTX1 NPY NPY1R NR1H2 NR2F1 NR4A1 NR4A3 NRBF2 NRG1 NRIP2 NRTN NSA2 NSD3 NSFL1C NSUN3 NSUN5 NUDC NUDT2 NUDT9 NUFIP1 NUMA1 NUP43 NUP58 NUP62 NUP62CL NUP88 NUPR1 NXF3 NXPH3 NXT1 OAS1 ODF2 ODR4 OGA OGDH OGDHL OGFRL1 OIP5 OLFML2A OLIG2 OPA1 OR10H3 ORAI3 ORC3 ORC6 OS9 OSBPL2 OSTM1 OVOL2 OXLD1 OXSR1 P2RX1 P2RY10 P3H3 P4HA2 PACSIN3 PADI2 PAFAH1B1 PAFAH1B3 PAFAH2 PAICS PAIP1 PAK1 PALLD PALM PALMD PALS1 PANK2 PANK4 PAPPA PARP11 PARP2 PARP6 PATJ PATZ1 PBK PBX2 PCBD1 PCBP4 PCCB PCDH17 PCDH7 PCDH8 PCDH9 PCDHB3 PCF11 PCK2 PCMTD2 PCSK5 PCYT1A PDCD6 PDCL PDE1B PDE4A PDE5A PDE7B PDE9A PDHA1 PDIA5 PDK2 PDLIM7 PDPK1 PDS5A PDYN PEA15 PEBP1 PEF1 PELI1 PELP1 PEMT PEPD PER1 PEX11A PEX5L PGAP1 PGLS PGM3 PGPEP1 PGRMC1 PHGDH PHIP PHKG1 PHLDA2 PHLPP1 PHTF1 PHYH PI4K2A PIGB PIGO PIGP PIK3C2A PIK3C3 PIK3CB PIK3R3 PIN1 PINK1 PIP4K2B PIP5K1A PIR PITRM1 PJA1 PJA2 PKD1 PKD2 PLA2G15 PLA2G6 PLA2R1 PLAG1 PLAUR PLBD1 PLCB3 PLEK PLEK2 PLEKHA2 PLEKHJ1 PLK3 PLOD3 PLVAP PLXNA1 PLXNA2 PLXNA3 PLXNB3 PLXNC1 PNMA1 PNOC PNPLA2 POGLUT1 POLDIP3 POLE2 POLI POLR2A POLR2D POLR2F POLR3D POP4 POP7 POPDC2 PORCN POT1 PPARA PPARD PPARG PPAT PPDPF PPFIA2 PPFIA3 PPFIBP2 PPIH PPIP5K1 PPM1A PPM1G PPM1H PPOX PPP1R12B PPP1R13B PPP1R26 PPP1R3A PPP1R8 PPP2R5B PPP4R1 PPRC1 PRAMEF10 PRDM10 PRDM2 PRDM5 PRDX1 PRDX3 PRELID3A PREP PRKAG1 PRKCQ PRKD3 PRKX PRMT2 PRNP PRODH PRORP PRPF18 PRPF4 PRPF6 PRPS1 PRPS2 PRR15L PRR16 PRR5 PRR7 PRRG2 PRSS16 PSD3 PSEN2 PSIP1 PSKH1 PSMB2 PSMB3 PSMB7 PSMC3 PSMC4 PSMD9 PSME1 PSME3 PSMG2 PSORS1C2 PSTPIP1 PTAFR PTGES2 PTGFR PTGIR PTGS1 PTGS2 PTK2 PTPN12 PTPN18 PTPN21 PTPN4 PTPN9 PTPRC PTPRO PTPRR PTPRU PTTG1 PUM1 PUS7L PVR PXN PYCARD PYCR1 R3HCC1L R3HDM1 RAB11FIP2 RAB13 RAB17 RAB21 RAB27A RAB31 RAB32 RAB33A RAB35 RAB40C RAB4A RAB5C RAB6A RAB6B RAB8B RAB9A RABGAP1 RABGGTA RABL3 RAC1 RAC2 RACGAP1 RAD17 RAD23B RAD51 RAD54L RAD9A RADX RAE1 RAI2 RAMP3 RANBP10 RANBP17 RANBP6 RAP2B RAP2C RAPGEF3 RASA2 RASAL2 RASL11B RASL12 RASSF1 RB1 RBBP4 RBBP5 RBM14 RBM15B RBM28 RBM6 RBMX RBP4 RCHY1 RCN1 RCOR1 RDH14 RECQL4 REL RELA RELB RENBP RER1 REST RETREG3 RETSAT RFC2 RFC3 RFNG RFX2 RFX3 RFX5 RGS12 RGS2 RGS6 RHBG RHCE RHOA RIMS1 RIN2 RITA1 RLF RLN2 RMDN1 RMDN3 RNASEH1 RNASEH2A RND1 RNF10 RNF103 RNF114 RNF125 RNF19B RNF2 RNFT2 RNH1 RNPEP RO60 ROBO3 ROBO4 ROCK2 RORC RP2 RPA1 RPA2 RPA3 RPH3AL RPIA RPL14 RPL15 RPL17 RPL28 RPL29 RPL31 RPL36 RPL36AL RPL37 RPL8 RPLP0 RPLP1 RPLP2 RPP30 RPP38 RPP40 RPRD1A RPS23 RPS29 RPS6KA5 RPUSD2 RRAD RRAS RREB1 RRN3 RRP1 RRP8 RRS1 RSAD1 RSF1 RSRC2 RTCB RTN1 RTN2 RTP4 RUNDC3B RUNX1 RUNX2 RXYLT1 S100A2 S1PR5 SAC3D1 SATB1 SATB2 SAYSD1 SBSPON SCAF4 SCAF8 SCAMP3 SCAMP5 SCAP SCARB1 SCCPDH SCD SCEL SCG3 SCML2 SCN3A SCN3B SCN4A SCNM1 SCNN1A SCNN1D SCP2 SCRN3 SCUBE2 SCYL3 SDHB SDHC SDR39U1 SEC11A SEC13 SEC14L5 SEC24A SEC24C SEC61G SELENBP1 SELL SEMA4A SEMA4F SEMA5A SEMA6A SEMA6D SENP7 SERINC3 SERPINA1 SERPINB1 SERTAD3 SET SETMAR SETX SF3A2 SF3A3 SF3B3 SF3B5 SFN SFPQ SFRP4 SFXN3 SGCB SGF29 SGK2 SGPL1 SH3BGRL3 SHARPIN SHC1 SHCBP1 SHFL SHLD2 SHOC2 SIAH2 SIK3 SIRT3 SIRT4 SIRT5 SKA1 SKP1 SLAMF7 SLAMF8 SLC10A3 SLC11A2 SLC12A5 SLC14A1 SLC15A3 SLC16A2 SLC19A2 SLC1A4 SLC20A2 SLC24A2 SLC25A1 SLC25A12 SLC25A14 SLC25A15 SLC25A22 SLC25A38 SLC25A46 SLC27A2 SLC27A3 SLC27A6 SLC29A3 SLC2A11 SLC30A1 SLC30A9 SLC31A1 SLC33A1 SLC35A2 SLC35C1 SLC35D1 SLC35E3 SLC37A4 SLC39A4 SLC4A3 SLC52A1 SLC5A6 SLC6A1 SLC6A14 SLC6A9 SLC7A10 SLC7A11 SLC7A8 SLC8A1 SLC8A2 SLC9A1 SLC9A2 SLC9A7 SLC9D1 SLIRP SMAD3 SMARCC1 SMARCC2 SMARCD2 SMARCE1 SMC2 SMC6 SMG1 SMIM7 SMPD1 SMS SMYD3 SNAP25 SNAPC3 SNAPC4 SNAPC5 SNED1 SNRNP25 SNRPA1 SNRPB2 SNRPC SNRPD1 SNRPF SNX10 SNX11 SNX13 SNX24 SNX27 SNX6 SOCS2 SOD1 SORBS3 SORCS3 SORD SOSTDC1 SOX15 SOX2 SP4 SPACA9 SPAG7 SPARCL1 SPATA20 SPATA6 SPATS2L SPG21 SPI1 SPOCK1 SPRING1 SPRYD7 SPSB1 SPSB3 SPTAN1 SQLE SQOR SQSTM1 SREBF1 SREBF2 SRGAP3 SRM SRPK1 SRPRA SRPX SRRM1 SRRT SRSF1 SRSF3 SRSF6 SRSF7 SSBP1 SSBP2 SSH3 SSNA1 SSR1 SSR4 ST13 ST3GAL5 ST3GAL6 ST6GAL1 ST6GALNAC2 ST7 ST8SIA3 STAG1 STAMBP STAP2 STARD5 STAT1 STIMATE STK10 STK4 STN1 STOM STOML2 STON1 STRN STRN3 STS STUM STX1A STX4 STX7 STXBP1 STXBP5L STYK1 SUCLG2 SULT1A1 SUMO3 SUN1 SUPT16H SUPT6H SUPT7L SUV39H1 SV2A SYK SYNDIG1 SYNE1 SYNE2 SYP SZT2 TAC1 TACC3 TAF1 TAF1A TAF1C TAF2 TAF4B TANC2 TAP1 TAP2 TARBP2 TARS1 TASL TASOR TATDN2 TAX1BP1 TBC1D17 TBC1D19 TBC1D5 TBC1D8B TBL2 TBL3 TBP TBPL1 TBX2 TBX5 TBXA2R TCEAL2 TCF7L1 TCF7L2 TCIRG1 TDP1 TECR TEF TERF2IP TERT TET3 TEX261 TEX264 TF TFB2M TFDP1 TFG TFIP11 TGFB2 TGFB3 TGFBR1 TGFBR2 TGFBR3 TGS1 THBD THBS2 THBS3 THOC2 THOC5 THOC7 THRA THRAP3 THTPA THY1 TIAL1 TIMM17B TIMM22 TIMM8B TIMP2 TIPIN TIPRL TJP1 TLE5 TLK1 TLR1 TLR8 TM4SF1 TMBIM1 TMC6 TMCC2 TMED1 TMED10 TMED2 TMEM100 TMEM131L TMEM160 TMEM168 TMEM177 TMEM185B TMEM204 TMEM208 TMEM222 TMEM33 TMEM35A TMEM45A TMEM8B TMEM94 TMEM97 TMF1 TMPO TMX1 TMX2 TNC TNFRSF10B TNFRSF11A TNFRSF11B TNFRSF12A TNFRSF21 TNNI3 TNNI3K TNS4 TOMM22 TOP2B TOP3B TOR1AIP1 TOR4A TPCN1 TPD52L2 TPM1 TPMT TPR TPSAB1 TPX2 TRAM1 TRAP1 TRAPPC4 TREM1 TRIAP1 TRIB1 TRIB3 TRIM13 TRIM33 TRIM44 TRIM46 TRIM68 TRIP10 TRIP11 TRIP12 TRMT112 TRPC6 TRPM1 TSC2 TSC22D2 TSC22D3 TSEN2 TSKU TSLIG3A TSPAN14 TSPAN3 TSPAN7 TSPAN8 TSPO TSPYL2 TSR1 TTBK2 TTC19 TTC22 TTC38 TTI2 TTLL3 TTLL7 TUBA1B TUBA8 TUBB TUBB4A TUBB4B TUBB6 TUBGCP4 TUBGCP5 TUT7 TWSG1 TXLNA TXN2 TXNDC15 TXNL4A TYMP TYRO3 TYW1 U2AF1 U2SURP UBA2 UBA7 UBAP2L UBE2A UBE2C UBE2K UBE2L6 UBE2M UBE2S UBE2W UBE3B UBE3C UBFD1 UBP1 UBQLN2 UBR4 UBXN4 UCN UFC1 ULK1 UMPS UNC119 UNC13A UNC5B UNC93A UNG UPB1 UPP1 UQCR10 UQCRC1 UQCRH URM1 UROS USP1 USP16 USP19 USP21 USP24 USP27X USP47 USP5 USP7 UTP11 UTP14A UTP18 UTP25 VAPB VAV1 VAV3 VBP1 VCPIP1 VDAC2 VGLL4 VILL VPS13C VPS26A VPS45 VPS53 VPS9D1 VRK1 VTN VWA5A WARS2 WASHC3 WASHC5 WBP4 WDR12 WDR3 WDR33 WDR43 WDR45 WDR46 WDR59 WDR7 WDR74 WDR76 WDR77 WDR82 WDTC1 WFDC1 WFS1 WHR1 WIPF2 WIPI1 WIZ WNT4 WRAP53 WSB2 WWP2 XBP1 XCL1 XK XPNPEP1 XPO1 XPOT XRCC4 XRCC5 YARS1 YIPF3 YLPM1 YPEL5 YTHDF2 YWHAB ZBBX ZBED4 ZBED8 ZBP1 ZBTB11 ZBTB22 ZBTB3 ZBTB33 ZBTB5 ZC3H11A ZC3H12A ZC3H13 ZCCHC2 ZCCHC24 ZER1 ZFAND6 ZFPM2 ZKSCAN4 ZMAT3 ZMYM1 ZMYND8 ZNF12 ZNF124 ZNF136 ZNF140 ZNF143 ZNF154 ZNF174 ZNF185 ZNF195 ZNF197 ZNF200 ZNF219 ZNF222 ZNF235 ZNF263 ZNF268 ZNF273 ZNF277 ZNF280D ZNF304 ZNF318 ZNF324 ZNF34 ZNF394 ZNF419 ZNF440 ZNF442 ZNF446 ZNF451 ZNF532 ZNF562 ZNF580 ZNF586 ZNF589 ZNF593 ZNF606 ZNF609 ZNF623 ZNF629 ZNF667 ZNF672 ZNF675 ZNF711 ZNF74 ZNF750 ZNF75D ZNF787 ZNF79 ZNF821 ZNHIT1 ZNHIT2 ZNHIT3 ZNHIT6 ZNRD2 ZRSR2 ZWILCH ZYX ZZEF1 ZZZ3
